Paper: PMC5982762
Source: Rummagene, which extracts columns of genes from supplementary tables. Genes are given as human symbols even where the study used another organism, and not in the table's order.

Column: oncotarget-09-25127.nxml--Gene_symbol
Caption: analysis version 6. A NOM P-value < 0.05 was considered to be significant (Table **3**)  Univariate analysis of the relationship between gene expression and OS by Cox proportional hazard model using the publicly accessible MAQC-II Project MM dataset (GSE24080)CSNK1A1P1GABRA2GABRA4GABRA5GABRB1GABRG2GABRG3GABRR1GLRA1GLRA3GLRBIFNA1IFNA4IFNA5IFNA6IFNA7IFNA8IFNA10IFNA14IFNA16IFNA17IRF2KCTD7KERAKLK7LATS1LOC149773LOC283432LOC283587LOC728190LOC100287927LOC100507880LPCAT1MICALL2NUP133OGNOMDP2RY1PATIDPKP1SBNO2STK4TARBP2XKR6YAP1ZNF677
Genes (38): GABRA2, GABRA4, GABRA5, GABRB1, GABRG2, GABRG3, GABRR1, GLRA1, GLRA3, GLRB, IFNA1, IFNA10, IFNA14, IFNA16, IFNA17, IFNA4, IFNA5, IFNA6, IFNA7, IFNA8, IRF2, KCTD7, KERA, KLK7, LATS1, LPCAT1, MICALL2, NUP133, OGN, OMD, P2RY1, PKP1, SBNO2, STK4, TARBP2, XKR6, YAP1, ZNF677
